Paper: PMC11596760
Source: Rummagene, which extracts columns of genes from supplementary tables. Genes are given as human symbols even where the study used another organism, and not in the table's order.

Column: metabolites-14-00578.nxml-Table_3-Gene
Genes (5): FABP4, FAS, PNPLA2, GAPDH, LIPE
